Gene lists read by software from the paper's tables and supplementary files (Rummagene). Names were converted to human gene symbols, whatever the organism studied; row order is not kept.

Genes (517): TUSC1, PPP1R17, G6PD, RPS14, PCDHB14, RPS7, SLC27A5, SULT1E1, CCDC142, PABPC4, DCPS, ZNF532, YJU2B, DCDC2, GGT5, MESD, MRPL20, ASL, C1orf185, C9orf72, CYP1A1, GPSM3, SCP2, AQP1, CTSZ, INS-IGF2, PIAS1, TTC36, RPL3, PIGP, SOX12, NUDT16, TFEC, PHKG1, VWA1, PCOLCE, HOOK2, CRISPLD2, LYZ, FERMT3, SDC2, UACA, FREM3, C10orf105, VAV3, NHSL3, ASH1L, ARHGEF35, SERPINB2, PLK2, LYPD1, PGM5, ZNF846, CD48, SOX9, FLNC, DNM3, MIA2, FAM181B, SAMSN1, NPAS2, PXMP2, FANCC, LATS1, FUOM, KANK3, MT1E, CENPN, POTEF, CCN2, GLS2, ZBTB4, RBAK-RBAKDN, HINT2, KLRF1, TRG, MFSD2A, OR2S2, LGALSL, CYP20A1, HS3ST3A1, ARHGAP23, FOXB2, SAT2, EHBP1, TCEAL4, ZBTB47, NLE1, KANK2, ELOB, TRAF4, CLEC14A, FXYD1, NUCKS1, OAZ3, CTXN2, GPRC5C, NR3C1, STPG3, GPR141, CLDN7, NDUFV1, SPATA9, TNS1, EIF2B4, TMX4, MST1, ZNHIT2, PODN, MSTN, AKAP8L, IER3IP1, FTCD, ATP2B3, PELP1, HCAR3, OPTN, ITGA2B, RGS21, OR51E2, PRELP, DOLK, DEMA1, COX10, HNRNPA0, TNFRSF12A, NECTIN2, ALDH4A1, PTPRS, LARGE1, ABHD15, HACD4, RTL8C, RPRML, ANGPTL2, TREM1, SPDYE5, CAMK2N1, ACBD3, NDUFS3, CDH12, HYAL1, NDUFA3, DIAPH2, PTMS, ZBTB25, AGTPBP1, SEC62, RBFOX3, MYO1G, ZNF593, GPR132, FGFBP3, CXCL11, HEXIM1, L1TD1, CCAR1, OR4M2, RCAN2, TMEM204, EVA1A, CLK2, ZFP36, APOBEC3B, DEFB105A, ANXA6, OR10A2, ASGR1, KRTAP12-2, ZEB1, GPR37, VEGFA, RAB13, TMEM160, TNS2, ZNF785, RPL12, MSANTD2, MTBP, EPHB4, FIP1L1, GRINA, STX19, SLC5A12, ATF5, GPR25, ZNF664, EFNA1, ZDHHC24, RPS20, PABPN1, C1QTNF1, INMT, CTXN1, PRPF40B, AKR1A1, ZBED3, ADAT3, PTPRR, CASP6, PVR, OTUD5, MTMR8, AP1S1, MDP1, ARL1, BCL9L, DNMT3L, TNFSF4, CLUH, PPIL1, EEF1G, MRFAP1, STBD1, SYCE2, FBXO22, PLEKHA6, NR2F2, EPS8L2, NOD1, CLC, IRF2BP1, ARPC5L, ADGRA2, ANTXR1, PALM3, LIME1, SRRM2, PSTPIP1, SLC12A2, AMN1, WDR55, TMEM14A, CLDN23, RPL4, P2RX4, MRTO4, KDELR1, FBXO17, CDKN2B, PLEKHA4, COX4I1, NUCLEOLIN, MAN1C1, POU3F3, LRRC41, DENND1C, NFE2L2, LRRC39, CYRIA, CHRM5, CCDC3, OR52B6, RILPL1, IMMP2L, RGN, C1orf167, PRKAB1, TMEM178B, CD248, ACSM2A, GPNMB, SH2B1, TRIM34, RASD1, ZNF160, SYNPO, CNPY2, MSC, SIX6, RPL23A, RPL26, TMED9, CLEC4D, CBY3, TRIM73, GLTPD2, GIPR, KEAP1, LAMTOR4, CLEC1B, BMI1, RBM25, ABCD2, TSPYL5, INSR, C10orf95, CAVIN1, OSGIN1, SGK3, ADRA1A, IRF2BPL, EIF3J, IL17RC, RRS1, CD300A, RILP, HNRNPU, SAFB2, PSPH, AFMID, NDUFC2-KCTD14, LAGE3, TCAIM, ZC3H13, PFDN2, DEPP1, MRPL34, CD69, PHLDA3, OR2A7, NXPE2, RRM2, C1orf122, ZNF768, MRPL17, ZSCAN16, ALLC, OR1L1, RNASE10, CLDN15, PYHIN1, TAGAP, QPRT, AEBP1, DHX32, GTF2F1, SYCP1, TLE4, CD300C, TOR1A, ASIC2, ARL6IP1, BPHL, QNG1, CENPB, NPFF, SLC6A3, NHERF2, USP21, MMP8, NDUFC2, THAP8, BGN, IQCC, MACF1, NOM1, TRNP1, MLXIPL, ZNF566, UBP1, ZNF497, POFUT4, OR6P1, TNFSF8, ZFHX3, SH3PXD2A, RPS17, PHF1, NIPSNAP1, LUC7L3, KRT19, MMP10, RCN3, CHST7, MRPL13, FAM3A, ATP5IF1, LTBP3, TRIM56, FAM156B, ADGRF4, CLDN3, SPN, NOB1, ACSS3, TPBG, F12, CHAD, ZNF594, HAND2, HSPB6, SPON2, GOLGA4, TAF6L, ZNF747, CLEC11A, EIF4B, TRIP10, HIRIP3, SPO11, REEP6, MMP3, ONECUT1, RAB6A, IMP4, RTL9, HS3ST1, REC8, OR6B2, ABCG5, F7, MYO10, SYCN, MYO1D, ZNF579, C1orf141, GNMT, CATIP, IRAG2, USO1, MT2A, CLN3, CD53, TMUB1, FSTL3, MPHOSPH8, BACE2, ZNF263, FAM9C, BMP5, H3C14, CNN3, CNTN3, PRAP1, XTBD1, EIF5B, CMPK1, NOP53, GPAM, CCR1, PFKFB3, DGKI, PLPP6, ZNF513, CGNL1, GADD45A, FMNL1, NRGN, BCL2L12, GALR1, DIO2, NUP62, PTPMT1, PC, ID4, ZKSCAN1, F8A1, ZNF205, RAB27B, KDM8, CCL5, FYB1, MRPL12, RPL27A, VHL, TGIF2, S100A13, PCSK9, SLX1B, EFCAB6, ZNF544, CER1, WFDC11, PTPN22, ZNF654, SHANK3, FKBP2, BEND2, KCTD4, FMO3, PKP4, ANP32B, UPB1, MAB21L2, ARHGEF26, CAVIN2, MEGF10, C3orf80, F10, RBMY1A1, KRTCAP3, CCND1, SKIC2, NMRAL1, ARMS2, ENAH, OR4M1, PCDHB5, CHCHD10, FCGRT, MED9, EVA1C, CDC37, CLEC4E, TCIM, CCKBR, ALDH16A1, SAFB, YAP1, KLHL34, RPS4X, PLSCR5, LYVE1, TNFSF13, TEX264, LACTB2, LRRC8C, ASCC2, PTPN6, ODF2, ZNF622, PDGFRA, SPAG1, ITSN1, NOTCH4, TIMM29
Column: HEP4-2-628-s004.docx-4-Supplementary_Table_5_Differentially_regulated_genes_in_NR_vs_R_p_0_05_Fc_1_5_1
Caption: Supporting Information 1  Click here for additional data file

Paper: PMC5983217
